Paper: PMC11399464
Gene lists read by software from the paper's tables and supplementary files (Rummagene). Names were converted to human gene symbols, whatever the organism studied; row order is not kept.

Column: 41392_2024_Article_1936.nxml-Table_3-Molecule
Genes (27): MMP14, CCL27, MMP13, CCR4, CCR2, TIMP3, CCL5, TIMP4, CCR9, CCR3, CXCR6, CXCR2, CXCL5, SELL, CCR7, CX3CR1, CCL7, CXCR3, CXCR5, CCR10, CXCR4, TIMP1, CXCR1, CCR1, MMP2, CCR5, CCR6
